Paper: PMC11259151
Source: Rummagene, which extracts columns of genes from supplementary tables. Genes are given as human symbols even where the study used another organism, and not in the table's order.

Column: oncotarget-15-28615-s001.pdf-0-Unnamed_0
Genes (62): ACAP1, ACKR1, ACOXL, APOL4, C1QTNF3, CCL5, CD2, CD27, CD38, CD3E, CD3G, CD7, CD8A, CD8B, CTSW, CXCL9, CXCR3, ETV7, FASLG, FCER1G, GBP5, HGF, HLA-DOA, HLA-DPB1, HLA-DQB1, IDO1, IGLL5, IL2RB, IL2RG, INMT, ITGAL, JCHAIN, KCNA3, LAG3, LAMP3, LAX1, LCK, LRRC4C, MZB1, NCMAP, NUGGC, P2RX1, P2RY8, PDZRN4, PIM2, PLAGL1, PTGER4, PTPN22, RCSD1, RHOU, SLA2, SLC38A11, SLFN12L, SMOC2, SPAG6, STAT4, TBX21, TIGIT, TTC16, XCR1, ZBP1, ZNF80
